Gene lists read by software from the paper's tables and supplementary files (Rummagene). Names were converted to human gene symbols, whatever the organism studied; row order is not kept.

Genes (5): LDLR PTEN RYR1 TP53 TTN
Column: v1.xml-Table_2-Gene

Paper: PMC13511436
